Gene lists read by software from the paper's tables and supplementary files (Rummagene). Names were converted to human gene symbols, whatever the organism studied; row order is not kept.

Genes (89): AAAS, AARS1, ABCB7, ABHD12, AFG3L2, AMPD2, ANO10, AP1S2, APTX, ARSA, ATCAY, ATP1A3, ATP8A2, CACNA1A, CACNB4, CASK, CCDC88C, CHMP1A, CLN6, CLP1, COQ8A, COX20, CYP27A1, CYP2U1, DARS2, DDHD2, DNMT1, ELOVL5, EXOSC3, FGF14, FLVCR1, FOLR1, GBA2, GOSR2, GRID2, GRM1, HEXA, HEXB, ITPR1, KCNA1, KCNC3, KCND3, KCNJ10, MRE11, MTPAP, OPHN1, PDYN, PEX16, PIK3R5, PLA2G6, PNPLA6, POLG, PRKCG, PRRT2, RARS2, RNF170, RUBCN, SACS, SEPSECS, SETX, SIL1, SLC1A3, SLC2A1, SLC9A6, SPG7, SPTBN2, SRD5A3, STUB1, SYNE1, SYT14, TDP1, TGM6, TMEM240, TPP1, TSEN2, TSEN34, TSEN54, TTBK2, TTC19, UBR4, UCHL1, VAMP1, VLDLR, VPS53, VRK1, WDR81, WFS1, WWOX, ZNF592
Column: mmc2.xlsx-Sheet1-Gene
Caption: For family 3, targeted sequencing of 92 ataxia-associated genes (see **Table S1**)  Table S1. Horizontal Sequence Coverage of 92 Ataxia-Associated Genes

Paper: PMC5591020
